Paper: PMC6876294
Gene lists read by software from the paper's tables and supplementary files (Rummagene). Names were converted to human gene symbols, whatever the organism studied; row order is not kept.

Column: ol-18-06-6679.nxml--Name
Caption: obtained using MCODE, a total of 11 hub genes were identified with degrees ≥45 (**Table II**)  Key nodes in the protein-protein interaction network with a degree ≥45AURKACCNB1CDK1CCNA2CCNB2KIF2CUBE2CRRM2CDC6KIF11CDC20
Genes (11): AURKA CCNA2 CCNB1 CCNB2 CDC20 CDC6 CDK1 KIF11 KIF2C RRM2 UBE2C
